Paper: PMC9986442
Gene lists read by software from the paper's tables and supplementary files (Rummagene). Names were converted to human gene symbols, whatever the organism studied; row order is not kept.

Column: fimmu-14-1112196.nxml--Receptor
Caption: is expressed in monocytes but only FPR1 and FPR2 are expressed in neutrophils ( **Table 1**)  Common receptors and their corresponding chemo-attractants and GRKsChemokine receptorsCXCR1CXCR2CXCR4CCR7CCR9Chemoattractant receptorsC3aRC5aR, C5L2BLT1FPR1, FPR2Atypical chemokine receptorsACKR1ACKR2ACKR3ACKR4
Genes (10): CCR9 ACKR4 CXCR2 ACKR1 ACKR2 CCR7 ACKR3 LTB4R CXCR4 CXCR1
